Paper: PMC4664954
Gene lists read by software from the paper's tables and supplementary files (Rummagene). Names were converted to human gene symbols, whatever the organism studied; row order is not kept.

Column: srep17646.nxml--Gene_Symbol
Caption: each gene were designed using Primer 5 software. The sequence details were listed in **Table 2**  Primer sequence for the targeted genes expressed in HK-2 cellsARC11ORF17CDK5CDKN1ACYP19A1ESRESRRAILI8IL1R1IL1RAPIL23AIL4JUNGAPDH
Genes (12): AR, CDK5, CDKN1A, CYP19A1, ESR1, ESRRA, GAPDH, IL1R1, IL1RAP, IL23A, IL4, JUN
